Paper: PMC12227561
Gene lists read by software from the paper's tables and supplementary files (Rummagene). Names were converted to human gene symbols, whatever the organism studied; row order is not kept.

Column: 41598_2025_9075_MOESM2_ESM.xlsx-Table_S10-Unnamed_2
Genes (115): HUWE1, GNAQ, HLA-A, RUNX1, USP9X, RB1, VHL, GRIN2D, MSH3, ASXL1, STK11, BTG2, EEF2, TLR4, SMC1A, SPTA1, CSDE1, IDH2, KEL, MAP3K1, RNF111, PPP6C, CUL1, KRAS, EP300, FOXA1, SMAD4, NF2, EGFR, MED12, GATA3, ZMYM3, PTPDC1, SIN3A, ACVR1B, PIK3CB, NF1, RIT1, PTPN11, MET, NFE2L2, FBXW7, TXNIP, PDS5B, POLQ, PDCD1, POLRMT, ATM, MECOM, PPP2R1A, AJUBA, CASP8, GNAS, DDX3X, NUP93, CTNNB1, KMT2A, BCOR, GNA11, CTCF, MACF1, RPL5, LATS2, FLNA, PIK3R2, CDH1, RAD21, MTOR, B2M, HRAS, SPOP, TET2, KLF5, ATRX, APOB, GTF2I, PTEN, FOXA2, RAC1, ACVR2A, NPM1, COL5A1, RBM10, IRF2, KMT2B, SMARCA4, MYH9, BAP1, LATS1, TENT5D, SMAD2, CYSLTR2, U2AF1, KDM6A, FGFR3, NRAS, KEAP1, TGFBR2, ERBB3, SPTAN1, CIC, ARID1A, IDH1, SETD2, NSD1, CNBD1, BRAF, DMD, MAX, AMER1, ZMYM2, HLA-B, MSH2, MEN1, ZNF750

Column: 41598_2025_9075_MOESM2_ESM.xlsx-Table_S11-Unnamed_3
Genes (284): DACH1, PCBP1, MYCN, PIK3CG, IRF2, GPS2, EPHA2, PDS5B, PLCB4, TGFBR2, KMT2B, KMT2A, KANSL1, NPM1, PBRM1, NF1, SIN3A, CNOT9, RBM10, TP53, USP9X, NUP133, RXRA, TAF1, SF1, CDH1, TRAF3, MED12, KMT2D, FOXA2, ARID2, CDK4, IRF6, DICER1, IL6ST, CIC, CDK12, HLA-B, RIT1, ERCC2, EP300, RHOB, JAK3, INPPL1, BRAF, LEMD2, KDM5C, DAZAP1, FBXW7, RARA, VHL, AKT1, ZCCHC12, FAT1, PTPRD, RNF43, IDH1, EPAS1, TBL1XR1, CTNNB1, SOS1, RRAS2, MYC, ARHGAP35, DMD, ATXN3, RPS6KA3, KEAP1, NOTCH1, HRAS, PLXNB2, RAD21, PIK3CA, KRAS, MSH6, ZC3H12A, FUBP1, ERBB2, SOX17, FLNA, RAF1, CDKN1B, SMC3, WT1, ZMYM3, EIF1AX, MUC6, RASA1, FGFR3, MAP3K4, GTF2I, CREBBP, ZNF750, SMARCA1, CTCF, EEF1A1, TSC1, CDKN2C, CBFB, CD79B, RPL5, SF3B1, MAP2K1, DNMT3A, PTMA, RNF111, GNAS, IL7R, AR, BRCA2, MSH2, PHF6, SMAD4, CREB3L3, ZBTB7B, BRCA1, TGIF1, ARID1A, THRAP3, FGFR1, CHD8, CDKN2A, CHEK2, PDCD1, KLF5, LATS2, MAP3K1, CACNA1A, BCL2L11, COL5A1, RB1, XPO1, LATS1, ACVR1, ALB, ATRX, CUL1, DDX3X, KEL, PPP6C, ATM, TCF7L2, PRKAR1A, EPHA3, CD70, RHEB, TENT5D, RHOA, KMT2C, U2AF1, NIPBL, MYD88, CTLA4, ELF3, MLH1, SPTAN1, NUP93, TSC2, ZFP36L2, SMARCB1, MECOM, ERBB3, CUL3, ATR, PAX5, PMS1, KRT222, SCAF4, TNFAIP3, PMS2, ZMYM2, BCL2, FGFR2, H1-2, MEN1, CASP8, PLCG1, AXIN1, HUWE1, BCOR, MGA, ARID5B, SPTA1, KDM6A, PTCH1, H3-5, NSD1, TBX3, FOXA1, CEBPA, EZH2, NSD2, CARD11, ELOC, STK11, SETD2, HGF, ALK, GRIN2D, ACVR1B, IDH2, CNBD1, H1-4, NF2, MYH9, GNA11, ATF7IP, PPM1D, EEF2, TCF12, MACF1, TET2, PGR, STAG2, APOB, NCOR1, PTPDC1, ZNF133, BTG2, SMARCA4, SOX9, CSDE1, ACVR2A, LZTR1, AMER1, NFE2L2, RET, ASXL1, GNA13, ZFHX3, CYLD, ZFP36L1, MGMT, MAPK1, TLR4, CHD3, SRSF2, PIK3CB, PIK3R2, BAP1, PTEN, CD274, RAC1, PPP2R1A, FOXQ1, TXNIP, MSH3, RPL22, CYSLTR2, FLT3, GATA3, PTPN11, NRAS, JAK1, PIK3R1, EGR3, POLQ, B2M, CHD4, RFC1, KIF1A, EGFR, GABRA6, MAX, KIT, ARAF, APC, TMSB4X, PIM1, CCND1, SMAD2, MTOR, POLE, POLRMT, SETBP1, DIAPH2, CDKN1A, JAK2, MAP2K4, PDGFRA, PTPRC, HLA-A, SPOP, ABL1
